Paper: PMC13603380
Source: Rummagene, which extracts columns of genes from supplementary tables. Genes are given as human symbols even where the study used another organism, and not in the table's order.

Column: v1.xml-Table_2-Gene_Name
Genes (5): CD36, SLC15A1, SLC27A4, SLC5A1, SLC6A19
